Paper: PMC9106694
Source: Rummagene, which extracts columns of genes from supplementary tables. Genes are given as human symbols even where the study used another organism, and not in the table's order.

Column: 41467_2022_30217_MOESM9_ESM.xlsx-Fig_3a_c_d-Unnamed_2
Genes (8): METTL16 METTL14 ALKBH5 RBM15 WTAP METTL3 FTO VIRMA

Column: 41467_2022_30217_MOESM9_ESM.xlsx-Fig_3j-Unnamed_1
Genes (6): IGF2BP2 IGF2BP1 YTHDF3 IGF2BP3 YTHDC2 YTHDF2
